Source: Rummagene, which extracts columns of genes from supplementary tables. Genes are given as human symbols even where the study used another organism, and not in the table's order.

Genes (7): C3, C7, C2, C4A, C9, C5, C6
Column: polymers-17-01485.nxml-Table_1-Unnamed_0

Paper: PMC12158018
